Paper: PMC9547573 (part 3 of 3)
Source: Rummagene, which extracts columns of genes from supplementary tables. Genes are given as human symbols even where the study used another organism, and not in the table's order.

Column: 41467_2022_33623_MOESM4_ESM.xlsx-Cluster_13-Gene
Caption: The resulting D13 and D13 + 14 pooled replicate libraries resolved 19,956 and 15,85**2**  Supplementary Data 2
Genes (513): A4GALT, AATF, ABHD11, ABO, ACAA2, ACLY, ACMSD, ACO2, ACSM3, ADGRG1, ADH5, AGPAT3, AGTRAP, AHCY, AIF1L, AIFM1, AIG1, AK4, AKAP12, AKR1C3, AKR7A2, ALDH1A1, ALKBH7, AMN, ANK3, ANXA4, APOA1, APOE, APOM, APRT, AQP6, AQP7, ARHGAP18, ARHGAP24, ARHGAP29, ARL1, ARL4C, ARMC3, ARPC3, ARSL, ASAH1, ASRGL1, ASS1, ATOX1, ATP1B1, ATP2B1, ATP5F1C, ATP5IF1, ATP5MC3, ATP6V1D, ATP6V1F, ATP6V1G1, ATRAID, B4GALT4, B4GAT1, BCAM, BCAP31, BCAS3, BEX2, BHMT, BICC1, BIN1, BKGD, BMP7, BNIP3, BORCS7, BSG, BUD31, C12orf75, C19orf33, C1QL4, C1QTNF12, C1QTNF7, C1orf210, CALM1, CALM3, CAMK2N1, CAPSL, CARHSP1, CAT, CAV2, CCDC160, CCDC198, CCDC74A, CCPG1, CD151, CD164, CD46, CD9, CDH16, CDH6, CEBPD, CERS2, CETN2, CFAP126, CFAP144, CFAP276, CFAP298, CFAP36, CFAP90, CHCHD10, CHST13, CIB1, CIDEB, CIMAP1B, CIMAP3, CISD1, CITED2, CKB, CLDN1, CLDN10, CLDN2, CLDN3, CLDN7, CLEC18A, CLEC18B, CLEC18C, CLIC1, CLPTM1L, CLRN3, CLTA, CLU, CLXN, CNDP2, COBLL1, COL18A1, COMMD8, COQ4, COTL1, COX20, CPPED1, CRAT, CRIP2, CRYL1, CRYZ, CST3, CTSB, CTSC, CTSD, CTSZ, CTXN1, CUBN, CXXC5, CYB5A, CYB5R3, CYBA, CYSTM1, DAB2, DBI, DCDC2, DCPH1, DCXR, DDC, DDR1, DEPTOR, DERL1, DNAJB13, DNAJB9, DNALI1, DNM1, DNPH1, DPCD, DPP4, DPY30, DRC1, DSC2, DSEL, DYNC1LI1, DYNC2LI1, DYNLT1, DYNLT2B, EBP, ECHDC2, ECHS1, EFHC1, EFNB2, EIF3M, ELSPBP1, EMID1, EMX2, EPB41L5, EPCAM, EPHX2, EPS8L1, EPS8L2, ERI3, ERICH5, ESAM, ETFB, ETHE1, EZR, F10, FABP1, FAH, FAM107B, FAM81B, FBXO17, FBXW9, FDPS, FGFR4, FIS1, FKBP2, FLRT3, FLYWCH2, FMO1, FOXJ1, FTCD, FTH1, FTL, FUOM, FXYD2, GALM, GAMT, GAS6, GATM, GCHFR, GIPC2, GK, GLS, GMDS, GNG11, GOLGA7, GPC3, GPD1, GPX3, GRB14, GSTK1, GUCY1B1, HCFC1R1, HEPACAM, HEPN1, HINT2, HLA-A, HLA-C, HLA-DMB, HMGCL, HMGCS1, HMGN3, HNF1B, HOOK1, HOXB7, HPCAL1, HPN, HSDL2, HSPA1A, HSPE1, HTRA1, ID4, IER3IP1, IFT27, IGFBP7, IL32, IMPA2, ISOC2, ITGB2, ITM2B, JUNB, KAZN, KCNJ16, KGD4, KHK, KIF12, KIF21A, KIF9, KLF13, KLK6, KREMEN2, KRT18, KRT19, KRT8, LAMTOR2, LAPTM4B, LDHB, LGALS2, LGALS3BP, LIAT1, LPCAT3, LRPAP1, LRRIQ1, LRRTM1, LSR, LYPD6B, MAF, MAOB, MAPK10, MAPK15, MDH1, MET, METRNL, MGAT4B, MGMT, MGST3, MISP3, MLF1, MLLT1, MNS1, MORN2, MPC2, MPST, MRPL54, MRPL57, MSLN, MSMO1, MSRB1, MSRB2, MST1, MT-ATP6, MT-CO1, MT-CO2, MT-CO3, MT-CYB, MT-ND1, MT-ND2, MT-ND3, MT-ND4, MT-ND4L, MT1E, MT1F, MT1G, MT1H, MT1M, MT1X, MT2A, MXRA7, MYL12B, MYL9, MYLIP, MYO6, NDFIP2, NDUFA5, NDUFAF3, NDUFB10, NDUFB2, NDUFC1, NECTIN2, NEK11, NEU1, NHERF1, NIPSNAP1, NME5, NPR1, NPTN, NR2F1, NR2F6, NRGN, NUDC, NUDT5, OAZ1, ODC1, ORAI3, P4HTM, PACRG, PALLD, PARD6B, PAWR, PAX2, PAX8, PBLD, PCBD1, PCK1, PCSK1N, PDK2, PDLIM4, PDXK, PDZK1, PGAM2, PGRMC1, PHGDH, PIERCE1, PIERCE2, PKN1, PKP2, PLAC1, PLAT, PLEKHA1, PLIN3, PLOD2, PLTP, PMM1, POLD2, PPIL6, PPP1R14C, PPP1R16A, PPP1R1A, PRDX6, PROS1, PRR13, PRR5, PSAT1, PSMD8, PTGDS, PTTG1IP, QPRT, RAB25, RASL12, RASSF10, RBM38, RBM47, RBPMS, RDH11, RGS9, RIDA, RIPPLY1, RNF181, RPS27L, RRAD, RSPH1, RSPO3, S100A1, S100A10, S100A16, SAT1, SCRN2, SEPHS2, SERPINA1, SESN2, SKAP2, SLC16A10, SLC16A4, SLC25A4, SLC37A4, SLC39A11, SLC39A4, SLC39A5, SLC3A1, SLC44A4, SLC51B, SLC5A8, SLC6A13, SLC7A7, SMIM1, SMIM19, SMIM24, SMS, SNCA, SNX4, SNX5, SPA17, SPAG16, SPATA17, SPATS2L, SPEF2, SPINT1, SPINT2, SPMIP6, SPON1, SRI, SSTR2, STAP2, STARD10, STAT1, STRADB, STXBP2, SUSD3, SYAP1, TBC1D1, TCEA3, TCTN1, TECR, TEKT2, TEX264, TEX9, TM7SF2, TM7SF3, TMBIM6, TMED4, TMED5, TMEM107, TMEM141, TMEM150A, TMEM176A, TMEM176B, TMEM178A, TMEM205, TMEM256, TMEM59, TMEM80, TOLLIP, TPM1, TPT1, TRAP1, TRAPPC6A, TSPAN1, TSPAN12, TSPAN33, TST, TSTD1, TTYH1, TUBA4B, TUBB4B, TUBG1, TXNIP, TYRO3, UBAC2, UCP2, UGCG, UGT2A3, UGT2B7, UPK1B, UQCR10, USH1C, VAMP8, VAV3, VPS28, VTN, WDR54, WIPI1, WT1, XBP1, YBX3, YPEL2, ZMYND10, ZNF770

Column: 41467_2022_33623_MOESM4_ESM.xlsx-Cluster_14-Gene
Caption: The resulting D13 and D13 + 14 pooled replicate libraries resolved 19,956 and 15,85**2**  Supplementary Data 2
Genes (93): AGO3, ANKRD36, ANKRD36C, ARID1B, ASH1L, ATM, BAZ2B, BCAN, BRAF, CCDC14, CCDC198, CDK13, CELF1, CEP350, COL27A1, DDX17, DGKH, DST, EDNRB, EGR1, ERBB3, ERBB4, FLNA, FRYL, FSIP2, FZD4, GIGYF1, GOLGA4, HIPK2, INSR, JAG1, KANSL1, KMT2A, KMT2C, LAMB1, LARP1, LENG8, LPP, MACF1, MAP3K2, MARCHF6, MDM4, MLANA, MLLT6, MOB1B, MON2, MT-ATP6, MT-CO1, MT-CO2, MT-CO3, MT-CYB, MT-ND1, MT-ND2, MT-ND3, MT-ND4, MT-ND4L, MT-ND5, MT-ND6, MYO9A, NF1, NIPBL, NKTR, NSG1, OBSCN, OGA, OGT, PCM1, PCNX4, PHACTR1, PHC3, PHIP, PIAS2, PMEL, PTPRF, RBM5, RREB1, SEMA6A, SETD5, SH3PXD2A, SMAD2, SMG1, SYNE2, TIA1, TNRC6A, TRIM56, WSB1, YLPM1, ZMYM2, ZNF117, ZNF292, ZNF37A, ZNF638, ZNF704

Column: 41467_2022_33623_MOESM4_ESM.xlsx-Cluster_15-Gene
Caption: The resulting D13 and D13 + 14 pooled replicate libraries resolved 19,956 and 15,85**2**  Supplementary Data 2
Genes (221): A4GALT, ABCC6, ACAA2, ACSM2A, ADH6, AFP, AGPAT2, AGT, AIG1, AK4, ALDH1A1, ALDH6A1, AMN, ANK3, ANPEP, ANXA4, APOA1, APOE, ARID3A, ASS1, ATP1B1, ATP6V1F, B4GALT1, B4GALT5, BHMT, BICC1, BIN1, BKGD, BRI3, C12orf75, C19orf33, C1QTNF12, CALM3, CAMK2N1, CARMIL1, CCDC198, CCNG1, CD151, CD68, CDH6, CDHR5, CDK2AP2, CEBPD, CHCHD10, CHPT1, CIDEB, CITED2, CLEC18A, CLEC18B, CLU, CRYL1, CTNNB1, CTSB, CUBN, CXXC5, CYB5A, CYS1, CYSTM1, DAB2, DBI, DBNDD1, DCDC2, DHCR24, DMTN, DPP4, DPYS, DSEL, EGR1, EIF4EBP2, EMX2, ENTPD5, EPPK1, EPS8L2, ERBB3, ERI3, EZR, F10, FAM20C, FGFR3, FLRT3, FMO1, FTH1, FTL, FXYD2, GAL3ST1, GALM, GATM, GCHFR, GIPC2, GLS, GLYATL1, GPD1, GPX3, GPX4, HDHD3, HES4, HHLA2, HNF1B, HNF4A, HPN, IL32, IMPA2, INSR, JAG1, JUP, KCNJ15, KCNJ16, KGD4, KIF12, KIF21A, KLF6, KRT18, KRT8, LAMTOR5, LGALS2, LGMN, LHX1, LRATD2, LRP2, MDH1, MGAT4B, MITF, MKNK2, MPC2, MSRB1, MT-ATP6, MT-CO1, MT-CO2, MT-CO3, MT-CYB, MT-ND1, MT-ND2, MT-ND3, MT-ND4, MT-ND4L, MT-ND5, MT1E, MT1F, MT1G, MT1H, MT1X, MT2A, MYO6, NHERF1, NINJ1, NIT2, NPC2, NR2F6, OCIAD2, ODC1, PARD6B, PAX8, PBLD, PCBD1, PCSK1N, PDGFA, PDZK1, PHKG1, PLEKHA1, PPFIBP1, PPP1R14C, PPP1R16A, PPP1R1A, PRELID1, PRR13, PTGR1, QPRT, RAB25, RAB29, RAB3IP, RBM47, RBPMS, RDH10, RGS14, RHOB, RIDA, S100A1, S100A14, SCRN2, SDC4, SEMA5A, SERPINA1, SLC16A4, SLC25A1, SLC25A5, SLC2A4RG, SLC37A4, SLC39A4, SLC39A5, SLC3A1, SLC40A1, SLC44A4, SLC51B, SLC5A8, SMIM1, SMIM24, SMS, SORBS2, SORBS3, SPP1, SSTR2, STRADB, STX3, TM7SF2, TMED4, TMEM150A, TMEM176A, TMEM176B, TMEM256, TNFSF12, TSPAN1, TSPAN12, TSPAN33, TSTD1, UGCG, UGT2B7, VAMP8, VIL1, ZBTB20, ZFP36, ZNF704

Column: 41467_2022_33623_MOESM4_ESM.xlsx-Cluster_16-Gene
Caption: The resulting D13 and D13 + 14 pooled replicate libraries resolved 19,956 and 15,85**2**  Supplementary Data 2
Genes (689): A1BG, A2M, ABHD17A, ABL2, ABRACL, ACKR3, ACOT9, ACTB, ACTG1, ACTR2, ACTR3, ACVRL1, ADA, ADAM15, ADAM19, ADAMTS7, ADGRF5, ADGRL4, ADM, ADRM1, AFAP1L1, AFDN, AGAP1, AHNAK, AIDA, AK1, AKAP13, ANGPT2, ANKRD9, ANTXR2, ANXA1, ANXA2, ANXA5, AP1B1, AP1S2, AP2S1, APLN, APLP2, APOD, APOLD1, APP, ARHGAP18, ARHGAP23, ARHGAP29, ARHGDIA, ARHGDIB, ARHGEF1, ARHGEF12, ARHGEF15, ARHGEF7, ARL15, ARL4C, ARPC1A, ARPC1B, ARPC2, ARPC3, ARPC4, ARPC5, ARPC5L, ARSA, ASAP2, ATOX1, ATP11C, ATP5F1E, B2M, B3GNT2, BAALC, BAG3, BAX, BAZ1A, BCAP31, BCAT1, BCL6B, BID, BMP2K, BNIP2, BOK, BRI3, BZW1, C1orf54, C20orf204, C2CD4B, CA2, CALCRL, CALM1, CAP1, CAPN2, CAPNS1, CAPZB, CARD8, CARHSP1, CAV1, CAV2, CAVIN1, CAVIN3, CBL, CBLN1, CCDC167, CCDC50, CCDC85B, CCND1, CCNY, CCNYL1, CD109, CD200, CD276, CD34, CD40, CD47, CD55, CD63, CD93, CD99, CDC37, CDC42BPA, CDC42EP2, CDC42EP3, CDC42SE1, CDH5, CDK17, CDKN1A, CDS2, CEMIP2, CFL1, CFLAR, CHD7, CHST1, CHST15, CISD3, CITED4, CLDN5, CLEC14A, CLEC1A, CLEC2B, CLIC1, CLIC4, CLTC, CMTM3, COL15A1, COL4A1, COL4A2, COMT, COPS9, CORO1B, CORO1C, COX4I1, CPNE2, CREG2, CREM, CRIM1, CRIP2, CRMP1, CSGALNACT1, CSRP1, CSRP2, CSTB, CTNNBIP1, CTSB, CTTN, CXCR4, CYBA, CYYR1, DBI, DEGS1, DEPP1, DGKH, DIAPH2, DIPK1B, DIPK2B, DLL4, DOCK4, DOCK6, DOCK9, DPYSL2, DUSP4, DUSP6, DYNLT3, DYSF, ECE1, ECM1, ECSCR, EFCAB14, EFNA1, EFNB2, EGFL7, EHD4, EIF2S2, EIF4EBP1, EIF4G1, EIF4G2, ELK3, ELOVL5, EMCN, EMP1, ENG, ENTPD1, EPAS1, EPHX4, EPOR, ERG, ERGIC1, ERO1A, ESAM, ESM1, ETS1, ETS2, EVA1B, EXOC3L1, F2R, FABP5, FAM107B, FAM124B, FAM167B, FAM219A, FAM241A, FAM43A, FAM89A, FBLIM1, FCGRT, FDPS, FERMT2, FES, FEZ1, FILIP1, FKBP1A, FLNA, FLOT2, FLT1, FMNL3, FNDC3B, FSCN1, FURIN, FXYD5, FYN, GALNT18, GAP43, GAPDH, GAS2L3, GASK1B, GDPD5, GFM1, GFOD1, GIMAP4, GIT1, GJA1, GJA4, GMFG, GNAI2, GNB1, GNB2, GNG11, GNG2, GPR4, GPRC5B, GPRIN3, GPSM3, GRAMD1A, GRB10, GRK5, GRN, GRPEL2, GSN, GSTO1, GUK1, GYPC, HBEGF, HDAC7, HECW2, HEY1, HHEX, HIF1A, HK1, HLA-A, HLA-B, HLA-C, HLA-E, HLX, HMOX2, HOMER3, HOPX, HPGD, HRAS, HSPA12B, HSPG2, HYAL2, HYCC1, ICAM2, ICAM3, IDH2, IFI16, IFITM2, IFITM3, IGF2R, IGFBP2, IGFBP3, IGFBP4, IKBIP, IL16, IL32, IL3RA, IL4R, INF2, INKA1, IPO11, IQGAP1, ISG15, ITGA2, ITGA5, ITGA6, ITGA9, ITGB1, ITPKB, ITPRIPL2, JAG2, JAK1, JAM3, JCAD, KANK3, KBTBD11, KCNE3, KCNJ2, KCNN3, KDR, KIAA1671, KIF5B, KITLG, KLF6, KLHL5, KRT18, LAMA4, LAMB1, LAMC1, LAMTOR2, LAPTM5, LASP1, LBH, LIMK2, LIMS1, LIPA, LMO2, LPAR6, LPCAT2, LRP10, LRRC8C, LRRFIP1, LTBP1, LXN, LYN, LYPLA1, MACF1, MAP1B, MAP1LC3B, MAP2K1, MAP3K11, MAP4K2, MAP4K4, MAPK11, MAPKAPK2, MAPRE1, MARCHF2, MARCKSL1, MAST4, MCAM, MCRIP1, MEF2C, MGST2, MGST3, MLXIP, MMP1, MMP14, MMP15, MMP24OS, MMRN2, MPG, MPRIP, MPZL1, MRPL17, MRPL33, MRPL41, MSL3, MSN, MTSS1, MYADM, MYCT1, MYH9, MYL12A, MYL12B, MYL6, MYL9, MYLK, MYO10, MYO1B, N4BP3, NAV1, NCKAP1, NDUFAF3, NECAP2, NES, NETO2, NHERF2, NIBAN2, NICOL1, NID1, NID2, NLK, NOP10, NOS3, NOTCH1, NOTCH4, NOVA2, NPDC1, NRARP, NRAS, NRP1, NT5DC2, NTAN1, NTHL1, OAZ2, OPTN, OSBPL10, OST4, OSTF1, PALD1, PARVB, PCDH1, PCDH12, PCDH17, PDE8A, PDGFB, PEA15, PECAM1, PEDS1, PFN1, PGAP4, PGAP6, PGF, PGK1, PGM2L1, PHLDA1, PHLDA2, PIEZO1, PIK3R6, PITPNC1, PKIG, PKN1, PLAU, PLEC, PLEKHG1, PLK2, PLS3, PLVAP, PLXNA2, PLXND1, PNP, PODXL, POLR2L, POMP, PON2, PPM1F, PPP1CA, PPP1R14B, PPP1R18, PPP2R2A, PRCP, PRDM1, PREX1, PRKAR1A, PRKAR2B, PRKD2, PRMT2IP, PRND, PROCR, PRSS23, PRXL2C, PSAP, PSMA7, PSMD7, PSME4, PTK2, PTP4A3, PTPN12, PTPRB, PTPRM, PTTG1IP, PXDC1, PXDN, QPCT, RAB13, RAB1B, RAB6A, RABAC1, RAC1, RAI14, RALA, RALB, RAMP2, RAP1B, RAPGEF1, RAPGEF2, RAPGEF5, RAPH1, RASGRP3, RASIP1, RASSF1, RASSF2, RASSF3, RB1, RBMS1, RBP1, RBPMS, RCAN2, REEP3, REEP5, RFLNB, RGCC, RGL2, RGS16, RGS19, RGS20, RGS3, RGS5, RHOC, RHOJ, RIPOR1, RNASE1, RNF144A, RNF19A, ROBO1, ROBO4, ROCK2, RPN1, RPP25, RPS27L, RPS6KA2, RRAGA, RSU1, S100A10, S100A11, S100A16, S100A6, S1PR1, SCARF1, SCRN1, SEC14L1, SELENON, SELENOW, SEMA6B, SERF2, SERPINB4, SERPINB6, SERPINH1, SFXN3, SH2B3, SH2D3C, SH3BGRL3, SH3BP2, SH3BP5, SH3GLB1, SH3PXD2A, SHANK3, SHC1, SHE, SIPA1L2, SLC12A2, SLC16A3, SLC1A4, SLC27A3, SLC2A3, SLC38A1, SLC43A3, SLC4A7, SLC9A1, SMAD1, SMAGP, SMS, SMTN, SMYD2, SNCG, SNN, SNX3, SOX17, SOX18, SOX7, SPARC, SPCS3, SPRY4, SPTAN1, SPTBN1, SSH2, ST3GAL4, ST3GAL5, ST3GAL6, ST8SIA4, STAB1, STC1, STING1, STK10, SULF2, SVIP, SYNJ2, TACC1, TAGLN2, TAX1BP3, TBC1D9, TBCB, TBXA2R, TCEAL9, TCF15, TCF4, TCIM, TCIRG1, TFPI, TFPT, TGFB1, TGFB1I1, TGFBR2, THSD1, THY1, TIE1, TIMP1, TIMP3, TIPE1, TJP1, TLE5, TLNRD1, TM2D2, TM4SF18, TMC6, TMEM181, TMEM204, TMEM219, TMEM255B, TMEM50A, TMEM65, TMSB10, TMSB4X, TNFAIP2, TNFRSF10D, TNFRSF4, TNFSF10, TP53I11, TPM3, TPM4, TRAF4, TRIB3, TRIM16, TRIM47, TSPAN13, TSPAN15, TSPAN18, TSPAN9, TTC9, TTYH3, TUBA1A, TUBA1B, TUBA1C, TUBA4A, TUBB6, TWF2, TXNDC17, UACA, UBALD2, UBE2J1, UBTD1, UNC5B, UPP1, USP31, UTRN, VASH1, VASP, VAT1, VIM, VPS29, VSIR, WDR1, WIPF1, WSB2, WWTR1, YBX3, YES1, YWHAB, YWHAG, YWHAH, YWHAZ, ZDHHC14, ZEB1, ZFAND5, ZNF532, ZYX

Column: 41467_2022_33623_MOESM4_ESM.xlsx-Cluster_17-Gene
Caption: The resulting D13 and D13 + 14 pooled replicate libraries resolved 19,956 and 15,85**2**  Supplementary Data 2
Genes (420): ABRACL, ACADL, ACADVL, ACP1, ACSM3, ADGRF1, ADGRG1, ADH5, AHCYL1, AIF1L, AK2, AK3, AKIRIN1, ANAPC16, ANKS1A, ANXA11, ANXA3, AOC1, AP1M2, APLP2, APMAP, ARHGAP24, ARHGEF19, ARPC2, ARPC3, ARPC5L, ARSD, ASAH1, ASAP2, ATP1A1, ATP1B1, ATP1B3, ATP5IF1, ATP5MC3, ATP5PD, ATP5PF, ATP6AP1, ATP6V0B, ATP6V0E1, AURKAIP1, BAG1, BBLN, BCAM, BLNK, BMP3, BNIP3, BTG1, BZW2, CA12, CAAP1, CACNB4, CADPS2, CALM1, CAMK2N1, CAPG, CAPN1, CAPN2, CAPS, CAST, CBR1, CCNDBP1, CD151, CD24, CD2AP, CD46, CD55, CD9, CDC42SE1, CDH1, CDK2AP2, CDV3, CEBPA, CEBPD, CHCHD1, CHCHD10, CLDN3, CLDN4, CLDN6, CLDN7, CLDN8, CLINT1, COA3, COBLL1, COL18A1, COMT, COQ9, COX17, COX5A, COX5B, COX6A1, COX6B1, COX6C, COX7B, COXFA4, CREG1, CRIP1, CRYL1, CRYZ, CSRP1, CTSH, CWH43, CXXC5, CYB5A, CYCS, DAZAP2, DCXR, DDR1, DDX5, DMKN, DNAJC19, DSP, DSTN, DYRK4, ECHS1, EDNRB, EEF1E1, EFCAB14, EGFL7, EIF4A2, ELF1, ELF3, EMC6, EMX1, EMX2, ENO1, ENSA, EPCAM, ERP29, EYA3, EZR, FKBP4, FSAF1, GABARAPL1, GATA2, GATA3, GCA, GGCT, GIPC1, GLRX, GNG11, GPI, GPR160, GPRC5B, GPRC5C, GRB14, GSTM3, GSTP1, GSTT2B, HACD3, HDAC1, HEBP1, HEBP2, HIGD1A, HLA-C, HLA-E, HMGA1, HMGN3, HNF1B, HOMER2, HOOK1, HOXA9, HOXB7, HOXD11, HOXD3, HOXD8, HOXD9, HPRT1, HS6ST1, HSPA1B, IER3, IGDCC3, IGFBP7, IQCK, IRF2BPL, ITGA2, ITM2B, IVNS1ABP, JUP, KCNJ16, KCTD1, KGD4, KLF5, KRAS, KRT18, KRT19, KRT8, KTN1, LAMTOR2, LAP3, LHX1, LLGL2, LRPAP1, LSM1, LSR, LYPLA1, M6PR, MAL, MAL2, MANF, MARCHF11, MARCKSL1, MARVELD2, MCRIP2, MCUR1, MECOM, METRNL, MFHAS1, MGST3, MIF, MITF, MLF1, MMP24OS, MOCS2, MPC2, MRPL19, MRPL33, MRPL34, MRPL57, MRPS12, MT-CO1, MT-CO2, MT-CO3, MT-ND4, MTURN, MUC1, MYL12A, MYL12B, MYL6, NAALADL2, NAPA, NAT14, NBDY, NDRG1, NDUFA2, NDUFA3, NDUFA5, NDUFA8, NDUFB2, NDUFB5, NDUFB9, NDUFS5, NDUFV2, NECTIN2, NECTIN4, NFATC3, NFKBIA, NICOL1, NOP10, NR2F6, NUDT4, OCIAD2, ORMDL2, PABPN1, PATZ1, PAWR, PAX2, PAX8, PCBD1, PDHA1, PERP, PEX2, PEX3, PFKL, PFN2, PGAP6, PGK1, PHGDH, PIK3R1, PKM, PKN1, PLA2G4F, PLEKHA5, PLP2, PLSCR1, PNKD, PNP, POLR2L, POU3F3, PPCS, PPDPF, PPIC, PPP1CB, PPP4C, PRDX1, PRKAG2, PRR35, PRRG2, PRSS22, PRSS8, PSMB3, PSMC4, PTBP3, PTPN13, PTPRF, QPRT, RAB11FIP2, RAB25, RAB38, RABAC1, RALBP1, RASSF7, RASSF9, RBX1, RDH10, REEP5, RGL3, RHBDD2, RHBG, RTN3, RTN4, S100A11, S100A13, S100A16, S100A4, SAT1, SCAND1, SCIN, SCNN1A, SCP2, SCPEP1, SCUBE3, SDC4, SDHAF3, SEC11C, SEPHS2, SERTAD3, SH3GLB2, SH3YL1, SINHCAF, SKP1, SLC14A2, SLC25A39, SLC25A4, SLC35B4, SLC35F2, SLC38A4, SLC39A2, SMDT1, SMIM14, SMIM5, SMTNL2, SNRPN, SNX2, SOX4, SPINT1, SPINT2, SPTLC2, SRSF5, STAP2, STARD10, SUCLG1, SURF2, SYNGR2, SYTL2, TACSTD2, TADA3, TAGLN2, TBC1D8, TBX3, TCIM, TECR, TFAP2A, TFCP2L1, TGFB1, TIMCC, TJP3, TM7SF2, TMBIM6, TMED4, TMEM106B, TMEM123, TMEM125, TMEM134, TMEM167A, TMEM176A, TMEM176B, TMEM179B, TMEM205, TMEM213, TMEM52B, TMEM72, TMEM91, TMEM9B, TMSB4X, TNFRSF12A, TOM1L1, TOX3, TPD52, TPI1, TRAF4, TRAPPC6A, TSTD1, TUBA1C, TUBA4A, TUBB2B, UBAC2, UBE2H, UBL5, UBXN4, UCP2, UQCR10, UQCRFS1, UQCRQ, UTRN, VAMP2, VAMP8, VAPA, VAV3, WFDC2, WSB1, YBX3, YPEL5, YWHAB, ZDHHC12, ZDHHC3, ZFHX3, ZFP36L2, ZFPM1, ZFYVE21, ZNF503
